Paper: PMC8927907 (part 4 of 7)
Gene lists read by software from the paper's tables and supplementary files (Rummagene). Names were converted to human gene symbols, whatever the organism studied; row order is not kept.

Column: mmc10.xlsx-2_blue_Cluster_Genes-hgnc_symbol
Caption: Table S9. Down_Neg WGCNA Clusters Functional Annotation, related to Figure 4A
Genes (979): AASDH, AASS, ABCD3, ACACA, ACER2, ACSL3, ACTR10, ACTR3, ACTR6, ACVR1, ADAM10, ADGRL2, ADIPOR2, AFG2A, AGL, AGPAT4, AGPS, AHCYL1, AHCYL2, AIFM1, AK2, AK9, AKAP10, AKAP3, AKAP9, ALDH18A1, ALDH1L2, ALDH6A1, ALG6, ALG8, ALKBH8, AMN1, AMOT, ANAPC1, ANAPC4, ANAPC7, ANKIB1, ANKRD1, ANKRD26, ANKRD44, ANKRD46, ANKRD50, AP3M1, AP4S1, APAF1, APOL6, APOO, APOOL, AQR, ARFGEF1, ARFGEF2, ARFIP1, ARHGAP32, ARHGAP42, ARHGEF2, ARMC10, ARMC8, ARMC9, ARMCX3, ARNT, ARRB1, ARSK, ASCC1, ASCC3, ASRGL1, ATAD2, ATF7, ATF7IP, ATG4C, ATG7, ATM, ATP10D, ATP2C1, ATP6V1D, ATP7A, ATP7B, ATR, ATRN, ATRX, ATXN3, ATXN7L1, BAG2, BAZ1B, BBS2, BBS7, BDKRB2, BET1, BKGD, BLTP2, BMP2K, BRCA1, BRD8, BRI3BP, BRMS1L, BRWD3, BTC, BTN3A1, BTN3A2, BTN3A3, C1GALT1C1, C1orf116, C1orf50, C2CD5, C6orf89, C9orf40, C9orf85, CA5B, CACUL1, CALR, CAMKMT, CAMTA1, CARD8, CASP2, CASP9, CBR4, CBX1, CBX8, CCDC110, CCDC121, CCDC125, CCDC127, CCDC91, CCNDBP1, CCSER1, CD164, CD2AP, CD46, CDC26, CDC42BPA, CDC6, CDC7, CDIN1, CDK14, CDK6, CENPQ, CEP162, CEP290, CEP57L1, CEP83, CEPT1, CETN3, CFDP1, CHD3, CHORDC1, CIAO1, CKAP5, CLASP2, CLCC1, CLDND1, CLYBL, CMBL, CNKSR3, CNOT1, CNTLN, COG5, COG6, COG8, COMMD10, COMMD3, COPA, COPB2, COQ2, COQ5, CPAP, CPNE1, CPNE8, CREB1, CRIPT, CRNKL1, CROT, CRYBG3, CRYZ, CSE1L, CSTF2T, CTCF, CTDSPL, CTR9, CTTNBP2, CUL4A, CUL4B, CWC27, CYP20A1, CYP4V2, DARS2, DAXX, DBT, DCAF12, DCAF17, DCAF6, DCAF7, DCPH1, DCUN1D4, DDX17, DDX23, DDX60, DDX60L, DFFA, DGKH, DHFR, DHX36, DIAPH2, DIS3L2, DLG1, DMXL2, DNAI4, DNAJA1, DNAJB4, DNAJC10, DNAJC13, DNAJC16, DOCK7, DOCK9, DPAGT1, DPY19L3, DPY19L4, DPYD, DST, DTNA, DTWD2, DTX3L, DUSP16, DUSP18, DUSP19, DUT, DYNC1I2, DYNC1LI2, DYNC2H1, DYNC2I1, DYNLL1, EARS2, EDEM3, EFCAB14, EFCAB7, EFR3A, EHBP1, EIF2AK3, EIF2B2, EIF2B3, EIF2B5, EIF4A2, ELMOD2, ELMOD3, ELOVL6, ELP2, EMC2, EML4, ENTPD4, EPB41, EPB41L1, EPB41L5, EPG5, ERAP1, ERCC8, ERGIC2, ERI2, ERLIN1, ERMP1, ESF1, ESRP1, ETNK1, EXD2, EXOC1, EXOC4, EXOC5, EXOC6, EXOC6B, EXTL2, FAABTP, FAM114A1, FAM114A2, FAM13B, FAM149B1, FAM50A, FAN1, FANCC, FANCG, FANCL, FARP2, FAT1, FBXL4, FBXO16, FBXO22, FBXO5, FBXO8, FBXW2, FCF1, FDPS, FER, FIG4, FIGNL1, FKBP15, FKBP3, FKBP4, FKTN, FN3KRP, FNBP1L, FNDC3A, FNDC3B, FOCAD, FPGT, FRA10AC1, FRYL, FUT8, G2E3, GABPB2, GALNT10, GANC, GART, GAS2, GCA, GDAP2, GDPD1, GEMIN5, GEMIN8, GFM2, GGH, GGPS1, GIT2, GK5, GLCE, GLE1, GLG1, GLMN, GLS, GMCL1, GNL3L, GNPAT, GOLIM4, GOLPH3L, GOSR2, GPD2, GPHN, GPR137B, GPR155, GPR37, GPSM2, GRB10, GSAP, GSTCD, GTF2H5, GTF2I, GUCY1A2, HACD2, HDAC1, HDAC2, HDHD2, HDLBP, HDX, HEATR1, HEATR3, HEATR5A, HEATR5B, HELLS, HELQ, HEMK2, HERC4, HEXIM1, HGSNAT, HIBCH, HMBOX1, HNRNPA2B1, HNRNPH3, HNRNPU, HOOK3, HPS3, HPS5, HSD17B4, HSDL2, HSPA8, HSPE1, HTT, IBTK, ICE2, IFIH1, IFNAR1, IFT122, IFT80, IFTAP, IGF2R, IL17RA, IMMP2L, IMMT, INIP, INPP4B, INTS4, INTS6, INTS7, INTS9, INTU, IPO11, IPO7, IPO8, IPO9, IQGAP1, IRF2, IRF2BP2, IRF6, ITPR2, ITSN1, IVNS1ABP, KANK1, KANSL1L, KCTD16, KDELR2, KDM1A, KDM4A, KIDINS220, KIF16B, KIF1B, KIFAP3, KLHL23, KLHL8, KLHL9, KNTC1, KPNA1, KRIT1, KSR1, KTN1, LARP4, LARS2, LEPROTL1, LIG3, LIMD1, LIPA, LIPT1, LMAN2L, LMBR1, LMLN, LMNB1, LONP2, LPP, LRBA, LRP6, LRPPRC, LTA4H, LTN1, LYRM7, LZIC, M6PR, MACF1, MACIR, MAGOHB, MANBA, MAOB, MAP2K4, MAP3K4, MAP7, MARVELD2, MAT2A, MATN2, MB21D2, MBTD1, MCCC2, MCTP2, MCTS1, MCU, MDH1, ME1, MED11, MED17, MED23, MEGF8, MEST, METAP1, METTL15, METTL25, METTL4, MFSD1, MFSD8, MICU1, MICU2, MINPP1, MIPOL1, MLH1, MLLT3, MLYCD, MMS22L, MON2, MORC4, MOSPD2, MPDZ, MPHOSPH6, MPI, MPV17, MRPL1, MRPL19, MRPL48, MRPS14, MRPS30, MRPS5, MSH2, MSH3, MSL3, MSMO1, MTCH2, MTERF3, MTHFD1, MTIF3, MTNAP1, MTOR, MTR, MTRF1, MTRR, NAP1L4, NARS2, NAV2, NBN, NBPF1, NCAPD2, NCAPG2, NCBP1, NCSTN, NDUFB5, NEK11, NEK7, NEK9, NEMF, NF1, NFS1, NFXL1, NFYA, NHLRC3, NHS, NIPAL3, NME7, NMNAT1, NMRK1, NNMT, NNT, NOC3L, NOL8, NOP9, NPEPPS, NPNT, NPRL2, NQO1, NREP, NRG1, NSF, NSUN4, NUDCD3, NUP133, NUP160, NUP205, NUP43, NUP50, NVL, ODF2L, OMA1, OPA3, OPHN1, ORC2, OSGEPL1, OTUD6B, OXR1, P4HA1, P4HA2, PAAF1, PABIR1, PAF1, PAK2, PANK2, PAQR8, PARG, PARP1, PARP14, PBRM1, PCDH9, PCMTD1, PCNA, PCYT1A, PDCD6IP, PDE5A, PDE8A, PDS5A, PEX26, PGAP2, PGM2, PGM3, PHAX, PHF14, PHF20L1, PHF6, PHKA2, PHKB, PHLDB2, PICALM, PIGF, PIGN, PIGU, PIGV, PIN4, PIR, PJA1, PKNOX1, PLA2G4C, PLCG2, PLCH1, PLEKHA8, PLEKHB1, PLSCR4, PMS1, PNPO, POLA1, POLR1B, POLR3B, POLR3D, POT1, PPARA, PPFIBP2, PPID, PPIL3, PPM1D, PPP1R12B, PPP1R9A, PRDX3, PREPL, PRIM2, PRKAA2, PRKCA, PRKCI, PRKCZ, PRKDC, PSD3, PSMD5, PSTK, PTCD2, PTCD3, PTK2, PTPRD, PUS10, QSER1, RAB10, RAB23, RAB2B, RAB4B, RAB8A, RABIF, RABL3, RACGAP1, RAD50, RAD51C, RALGAPB, RANBP2, RAPGEF6, RASA1, RASSF4, RB1, RBL1, RBL2, RBM41, RBM4B, RDX, REEP3, REEP4, RER1, RFC1, RFX6, RHBDD1, RIC8B, RIF1, RMND1, RNASEH2B, RNASEL, RNF128, RNF14, RNF170, RNF20, RNGTT, ROCK2, RPA1, RPAP2, RPAP3, RPE, RPS27L, RPS6KC1, RTTN, SACM1L, SACS, SAMD12, SAMD9, SANBR, SASS6, SATB1, SATB2, SBF2, SCARB1, SCFD1, SCLT1, SCYL2, SDAD1, SEC22A, SEC23B, SEC23IP, SEC31A, SECISBP2, SEMA4F, SENP7, SERINC3, SF3B3, SFXN2, SIRAL1, SIRT5, SKAP2, SKIC3, SLAIN1, SLC12A8, SLC22A5, SLC25A30, SLC25A43, SLC27A2, SLC30A5, SLC33A1, SLC35A1, SLC35A5, SLC35B3, SLC35D1, SLC35D4, SLC35E2B, SLC35F5, SLC36A1, SLC38A6, SLC39A10, SLC41A2, SLC44A1, SLC4A7, SLC5A3, SLC9A7, SLMAP, SLX4IP, SMARCAD1, SMC1A, SMC2, SMC4, SMCHD1, SMCO4, SMUG1, SMYD2, SNAPC3, SNUPN, SNX1, SNX14, SNX16, SNX24, SNX25, SOAT1, SORBS1, SOX6, SPG11, SPTSSB, SQLE, SRBD1, SRSF4, SRSF6, SS18L1, SSPN, ST6GAL1, STAMBPL1, STARD13, STAT2, STEAP1, STEAP2, STIP1, STK3, STMN1, STRBP, STT3A, STT3B, STX17, STX7, SUCLA2, SUCLG1, SUDS3, SUGT1, SUMF2, SUN1, SUPT7L, SUZ12, SWT1, SYNJ2, SYNJ2BP, TADA2A, TAF2, TAF8, TANGO6, TAOK3, TARBP1, TARS2, TBC1D2B, TBC1D32, TBC1D8B, TBCK, TCAIM, TDRD7, TDRKH, TEAD1, TERF1, TEX2, TFB1M, TFCP2, THNSL1, THOC2, THOC3, THSD7A, THTPA, TIA1, TIMELESS, TIMM10B, TM2D1, TM2D2, TM7SF3, TMEM106C, TMEM126B, TMEM131, TMEM138, TMEM14A, TMEM165, TMEM168, TMEM181, TMEM182, TMEM184C, TMEM218, TMEM230, TMEM237, TMEM245, TMEM25, TMEM41B, TMEM43, TMEM45A, TMTC3, TMX3, TNFRSF11B, TNPO3, TNS3, TOMM40L, TOP1, TOR1B, TP53BP1, TPK1, TPP2, TRAF1, TRAK2, TRAPPC11, TRAPPC2, TRAPPC4, TRAPPC6B, TRIM32, TRIM44, TRIM56, TRIM59, TRIM65, TRIO, TRIP11, TRMT10A, TRMT13, TRMT1L, TRMT44, TRMT61B, TRMT9B, TRNT1, TRPM7, TSEN2, TSGA10, TSLIG3A, TSLIG3B, TTC17, TTC21B, TTC39B, TTF2, TTI1, TTLL5, TUBE1, TUBGCP4, TXLNG, TXNDC16, TXNL1, UACA, UBA3, UBA6, UBAP2, UBE2A, UBE2Q2, UBE2T, UBP1, UBR1, UBR2, UBXN4, UBXN8, UFSP2, UGGT1, UGP2, UGT8, UMAD1, UNC13B, UNG, UPF2, USO1, USP10, USP24, USP28, USP32, USP33, USP40, USP45, USP48, USP54, UTP14C, UTRN, UVSSA, VAV3, VEZT, VIPAS39, VKORC1L1, VLDLR, VPS13A, VPS13B, VPS13C, VPS13D, VPS35, VPS36, VPS41, VPS45, VPS8, WARS2, WDHD1, WDR36, WDR41, WDR48, WDR91, WDSUB1, WIPF2, XPO1, YIPF4, YWHAG, ZBED8, ZBTB26, ZBTB44, ZC3HAV1, ZC3HC1, ZDHHC13, ZDHHC2, ZDHHC21, ZDHHC23, ZFAT, ZFX, ZFYVE1, ZFYVE16, ZMAT2, ZMYM4, ZNF117, ZNF146, ZNF189, ZNF236, ZNF248, ZNF260, ZNF268, ZNF28, ZNF280D, ZNF320, ZNF33A, ZNF41, ZNF449, ZNF480, ZNF506, ZNF512, ZNF518A, ZNF594, ZNF619, ZNF621, ZNF630, ZNF638, ZNF641, ZNF678, ZNF718, ZNF737, ZNF74, ZNF891, ZSCAN26, ZW10

Column: mmc10.xlsx-17_grey60_Cluster_Genes-ensembl_gene_id; mmc10.xlsx-17_grey60_Cluster_Genes-hgnc_symbol
Caption: Table S9. Down_Neg WGCNA Clusters Functional Annotation, related to Figure 4A
Genes (102): ABCC10, ABCD4, ABR, ADARB1, ADCY6, ANKFY1, ANKRD52, ANKS1A, ARMCX2, ATF6B, CCDC142, CCDC159, CDC42BPB, CEP104, CTC1, DALRD3, DIP2A, DNASE1, DNMT1, DROSHA, EXOC7, FNTB, FOXRED1, GALT, GBA2, GBF1, GGA3, GLYR1, GTPBP2, HDAC4, HIF1AN, INPPL1, IPO13, IVD, JRK, KCNC4, KIF12, KLC4, LARP4B, LPCAT4, LRCH3, LRSAM1, LSS, MAN2A2, MAVS, MED12, MINK1, MMS19, MON1B, MOV10, NAGK, NICN1, ODF2, OSBPL2, PCED1A, PKDCC, POGZ, POLL, POMT2, PRMT2, R3HDM2, RAB17, RABL2B, RANBP10, RGL2, RNF123, RNF213, RXRB, SAT2, SEC24C, SIDT2, SIN3B, SLC25A29, SLC26A6, SLC29A2, SMARCC2, SMG9, SRGAP2, STK36, STRIP1, SZT2, TLN2, TMEM44, TMEM63B, TPCN1, TPCN2, TRRAP, TTC31, UBE3B, UBE4B, VPS53, WDFY2, WDR6, WDTC1, YEATS2, ZBTB40, ZC3H4, ZFYVE19, ZFYVE26, ZMYM3, ZNF70, ZSWIM8

Column: mmc10.xlsx-18_lightgreen_Cluster_Genes-ensembl_gene_id; mmc10.xlsx-18_lightgreen_Cluster_Genes-hgnc_symbol
Caption: Table S9. Down_Neg WGCNA Clusters Functional Annotation, related to Figure 4A
Genes (85): ACAD8, ACIN1, ACVR2B, ATAD2B, BTAF1, CAPRIN2, CCDC14, CCDC93, CDK5RAP3, CENATAC, CEP43, CFAP44, CLK2, COPS7B, CREBZF, CSAD, CSPP1, CWC25, DCAF8, DMTF1, DNAAF9, DNHD1, DONSON, EDRF1, ENOSF1, FYRD1, GABRE, GATAD1, GEN1, GOLGA8A, GOLGA8B, GON4L, GORAB, GRHL1, IKBKB, L3HYPDH, LUC7L, LUC7L3, MEIS1, MITD1, MSANTD2, N4BP2L2, NDUFAF7, NKTR, NPHP3, OGT, PABPC1L, PAN2, PAXBP1, PHYKPL, PLEKHH1, POLG2, PPWD1, PRP4K, PRPF3, PRPF38B, RBM5, RBM6, RSRP1, SREK1, SRSF10, STRIP2, THOC1, TRIM52, TRIM66, TRIT1, TSC1, TTC14, WDR19, WDR27, WSB1, ZC3H8, ZCCHC8, ZFC3H1, ZNF154, ZNF202, ZNF397, ZNF471, ZNF493, ZNF514, ZNF662, ZNF692, ZNF75D, ZNF83, ZRANB2

Column: mmc10.xlsx-16_lightcyan_Cluster_Genes-ensembl_gene_id
Caption: Table S9. Down_Neg WGCNA Clusters Functional Annotation, related to Figure 4A
Genes (109): ALG9, ANKRD27, AP3M2, BAG4, BLOC1S5, C2orf42, CAPS2, CARF, CASP8AP2, CBY1, CEP44, CPOX, CSTF3, DCP2, DNAJC24, EED, ERCC4, ESRRG, EXOSC3, EYA3, FBXO38, FBXO48, GID4, GPAM, GTF2A1, HARS2, HINFP, IGIP, INTS2, KCTD21, LONRF1, LYSMD1, MAPK14, MED28, MFAP1, MPHOSPH9, MTRFR, NOAZFP, OXSM, PARS2, PDP2, PEX12, PGBD4, POFUT4, POLR3A, PPIL4, PPP1R10, QNG1, RBBP5, RNF146, RNF34, RSBN1L, S100PBP, SAXO6, SCYL3, SMYD4, SNX27, TAF5, TCEANC2, TGDS, THAP2, THAP6, TMEM170A, TMEM186, TRIM23, TRIM68, TTC9C, TTI2, TUBD1, UBN2, UQCC1, ZBED8L, ZBTB11, ZC2HC1A, ZC3H10, ZCCHC4, ZFP14, ZFP62, ZFP90, ZKSCAN3, ZMYM1, ZNF112, ZNF184, ZNF2, ZNF250, ZNF253, ZNF286A, ZNF30, ZNF302, ZNF324B, ZNF343, ZNF347, ZNF417, ZNF420, ZNF429, ZNF45, ZNF473, ZNF526, ZNF566, ZNF585A, ZNF607, ZNF616, ZNF626, ZNF691, ZNF786, ZNF79, ZNF790, ZNF91, ZSCAN22

Column: mmc10.xlsx-16_lightcyan_Cluster_Genes-hgnc_symbol
Caption: Table S9. Down_Neg WGCNA Clusters Functional Annotation, related to Figure 4A
Genes (110): ALG9, ANKRD27, AP3M2, BAG4, BLOC1S5, C2orf42, CAPS2, CARF, CASP8AP2, CBY1, CEP44, CPOX, CSTF3, DCP2, DNAJC24, EED, ERCC4, ESRRG, EXOSC3, EYA3, FBXO38, FBXO48, GID4, GPAM, GTF2A1, HARS2, HINFP, HOMEZ, IGIP, INTS2, KCTD21, LONRF1, LYSMD1, MAPK14, MED28, MFAP1, MPHOSPH9, MTRFR, NOAZFP, OXSM, PARS2, PDP2, PEX12, PGBD4, POFUT4, POLR3A, PPIL4, PPP1R10, QNG1, RBBP5, RNF146, RNF34, RSBN1L, S100PBP, SAXO6, SCYL3, SMYD4, SNX27, TAF5, TCEANC2, TGDS, THAP2, THAP6, TMEM170A, TMEM186, TRIM23, TRIM68, TTC9C, TTI2, TUBD1, UBN2, UQCC1, ZBED8L, ZBTB11, ZC2HC1A, ZC3H10, ZCCHC4, ZFP14, ZFP62, ZFP90, ZKSCAN3, ZMYM1, ZNF112, ZNF184, ZNF2, ZNF250, ZNF253, ZNF286A, ZNF30, ZNF302, ZNF324B, ZNF343, ZNF347, ZNF417, ZNF420, ZNF429, ZNF45, ZNF473, ZNF526, ZNF566, ZNF585A, ZNF607, ZNF616, ZNF626, ZNF691, ZNF786, ZNF79, ZNF790, ZNF91, ZSCAN22

Column: mmc10.xlsx-40_lightsteelblue1_Cluster_Gene-ensembl_gene_id; mmc10.xlsx-40_lightsteelblue1_Cluster_Gene-hgnc_symbol
Caption: Table S9. Down_Neg WGCNA Clusters Functional Annotation, related to Figure 4A
Genes (17): ARMC7, CCDC51, DHX16, DOLPP1, DPF2, EDC3, FADD, FAM120B, NMT1, PANK4, PHF23, POLDIP3, SH3BP5L, SLC48A1, SUFU, TBC1D13, VPS72

Column: mmc10.xlsx-28_skyblue_Cluster_Genes-ensembl_gene_id
Caption: Table S9. Down_Neg WGCNA Clusters Functional Annotation, related to Figure 4A
Genes (36): ANKRD49, ARGLU1, CCNL1, CEP95, DDX5, EFHC1, FAM221A, FAM76B, FNBP4, LRP2BP, MDM4, METTL17, MYSM1, NXF1, PNISR, PNN, POLI, PRPF39, RBM25, RBM39, REV1, RIMKLB, RNPC3, RSRC2, RUFY3, SCML1, SEC61A2, SRSF11, SRSF5, TYW5, USP49, ZNF121, ZNF273, ZNF354B, ZNF655, ZNF84

Column: mmc10.xlsx-28_skyblue_Cluster_Genes-hgnc_symbol
Caption: Table S9. Down_Neg WGCNA Clusters Functional Annotation, related to Figure 4A
Genes (42): ANKRD49, ARGLU1, CCNL1, CEP95, DDX5, EFHC1, FAM221A, FAM76B, FNBP4, LRP2BP, MDM4, METTL17, MT-ATP6, MT-ATP8, MT-CO3, MT-CYB, MT-ND2, MT-ND4, MYSM1, NXF1, PNISR, PNN, POLI, PRPF39, RBM25, RBM39, REV1, RIMKLB, RNPC3, RSRC2, RUFY3, SCML1, SEC61A2, SRSF11, SRSF5, TYW5, USP49, ZNF121, ZNF273, ZNF354B, ZNF655, ZNF84

Column: mmc10.xlsx-12_tan_Cluster_Genes-ensembl_gene_id; mmc10.xlsx-12_tan_Cluster_Genes-hgnc_symbol
Caption: Table S9. Down_Neg WGCNA Clusters Functional Annotation, related to Figure 4A
Genes (201): AAK1, ABLIM1, ACTR8, ADAT1, AFF1, AFF4, AGK, AGO1, ALMS1, ALS2, ANKEF1, ANKRD17, APPBP2, ARID2, ASH1L, ASXL2, ATF2, ATG2B, ATP2A2, BDP1, BIRC6, BLTP1, BMAL1, BMPR2, BPTF, BRD10, BTRC, C18orf32, C2CD3, CBL, CBX5, CCDC186, CCND2, CDK13, CDK5RAP2, CDKL5, CELF1, CEP170, CEP350, CHD4, CHD6, CHD7, CHD9, CLASP1, CLCN3, CLCN5, CSNK1G1, DDB1, DDHD1, DDI2, DENND4A, DENND4C, DICER1, DIP2B, DMXL1, DSP, DYNC1H1, EIF3A, EIF4G3, ELK4, EPS15, ERC1, ESYT2, FAM135A, FBXW7, FMR1, FRY, GARRE1, GCC2, GIGYF2, GOLGA1, GOLGA4, GOPC, GUF1, HECTD1, HELZ, HERC1, HERC2, HIPK2, HIVEP1, HS3ST3B1, HUWE1, IFT56, IGF1R, IKZF2, KDM5A, KDM7A, KLHL12, KLHL27, KMT2A, KMT2C, KPNA6, LARP1, LNPEP, MAP3K9, MAST4, MBD5, MCM8, MDN1, MED1, MED14, MGA, MIB1, MIS18BP1, MTERF4, MTF1, MTMR4, MYCBP2, MYEF2, MYO9A, N4BP1, NAA35, NBR1, NCOA3, NCOR1, NEK4, NFAT5, NFATC3, NIN, NIPBL, NR2C2, NUP155, PDPK1, PHF20, PHF8, PHIP, PIK3C2A, PIK3R4, PIKFYVE, PLAGL2, POLK, POMK, PPFIA1, PPP1R12A, PROX1, PRR14L, PTPDC1, PUM1, PUM2, PURA, PWWP2A, RAB3GAP2, RABEP1, RABGAP1, RBFOX2, RBM12B, RCOR1, REV3L, RFX3, RGP1, RINT1, RSF1, RYR2, SEC24B, SETX, SLC12A6, SMG6, SON, SOS1, SPATS2, SRGAP2C, SUSD1, SYDE2, SYNE1, SYNE2, SYNRG, TAF1, TAOK1, TNRC6B, TOP2B, TPR, TRAPPC8, TULP3, TYW1, UBFD1, UBR4, UBR5, USP25, USP34, USP9X, VPS54, WASF1, WDFY3, WDR44, XPO7, ZBED6, ZBTB38, ZBTB41, ZC3H11A, ZC3H13, ZC3HAV1L, ZFHX3, ZKSCAN1, ZMYND8, ZNF106, ZNF391, ZNF562, ZNF611, ZNF681, ZNF81, ZNFX1

Column: mmc10.xlsx-33_darkolivegreen_Cluster_Genes-ensembl_gene_id; mmc10.xlsx-33_darkolivegreen_Cluster_Genes-hgnc_symbol
Caption: Table S9. Down_Neg WGCNA Clusters Functional Annotation, related to Figure 4A
Genes (33): AGFG1, ARHGAP5, ATG16L1, CAMSAP2, CWC22, EVI5, FBXO28, FNIP2, GXYLT1, HOMER1, KIF5B, KPNB1, LATS1, LEMD3, LRRC58, MAP4K5, MORC3, NUP153, NUP98, OSBPL11, OTUD4, PALS1, PPP4R2, SEL1L, SP3, STAG1, TAF3, TBC1D12, TRAF6, UBE3A, USP46, VPS4B, ZBTB35

Column: mmc10.xlsx-8_pink_Cluster_Genes-ensembl_gene_id; mmc10.xlsx-8_pink_Cluster_Genes-hgnc_symbol
Caption: Table S9. Down_Neg WGCNA Clusters Functional Annotation, related to Figure 4A
Genes (476): ABCA1, ABCB10, ABHD2, ABL2, ACADSB, ACAP2, ACBD5, ACP6, ACVR2A, ADAR, ADNP, AGO4, AHCTF1, AIRIM, ALG10B, ALKBH1, ANGEL2, ANKMY2, ANKRD12, APC, AREL1, ARHGEF12, ARHGEF28, ARID4A, ARID4B, ARIH1, ARK2N, ARL5B, ARLN, ASTE1, ATP6V1A, ATP6V1C1, ATXN1, ATXN7, AVL9, BAZ2A, BAZ2B, BBS12, BBX, BLTP3A, BMPR1A, BNIP3L, BOD1L1, BRAF, BRWD1, BTBD7, BTN2A1, CAMK2D, CAPN7, CBLB, CBLL1, CCNJ, CCNT1, CCNT2, CCP110, CCSAP, CCSER2, CDC73, CDK12, CEP120, CEP192, CEP57, CEP97, CGGBP1, CHD1, CHD2, CHD8, CIPC, CLK1, CLK4, CMTM4, CNEP1R1, CNOT4, CNOT6L, CNST, CNTRL, COG3, CPEB3, CPEB4, CREBRF, CRKL, CSRNP2, DCAF10, DCLRE1A, DCP1A, DCTN4, DCUN1D3, DDHD2, DDX42, DHX57, DIXDC1, DNAJB14, DNAJC27, DSTYK, DYRK1A, EDEM1, EEA1, ELF1, ELF2, ENPP4, EP300, EPM2AIP1, ESCO1, ETV3, FAM217B, FAM91A1, FANCM, FAR1, FBXL20, FBXO11, FBXO30, FCHO2, FEM1C, FGD4, FMN1, FNIP1, FOXN2, FOXN3, FXR1, G3BP2, GAN, GAPVD1, GATAD2B, GNAQ, GNS, GOLGB1, GOLM2, GOSR1, GPALPP1, GPATCH11, GPATCH2, GPATCH2L, GPATCH8, GPR107, GPRIN3, GSK3B, GTF2E1, GTF3C3, HAUS3, HERC3, HIPK1, HIPK3, HIVEP2, HMG20A, HMGCR, HMGXB4, HP1BP3, HSF2, HYCC2, ICE1, IFT70A, INO80D, INPP5B, IPMK, IREB2, ITSN2, JAK2, JMJD1C, JMY, KANSL1, KAT6A, KAT6B, KBTBD2, KCNJ2, KCTD9, KDM3B, KIAA0232, KIAA0753, KIAA1958, KIF20B, KIF27, KLF7, KLHDC10, KLHL11, KLHL20, KLHL24, KLHL28, KMT2E, LCA5, LCOR, LGALS8, LIN7C, LMTK2, LPIN1, LRIF1, LRIG2, LRP12, LRRC8B, LSM11, LYSMD3, MAP2, MAP3K2, MAP3K7, MAP9, MATCAP2, MED13, MED13L, MEF2A, METTL14, MEX3C, MIA3, MIER3, MLLT10, MSANTD4, MSL1, MSL2, MTMR9, MTX3, MXD1, MXI1, NAA25, NCOA1, NCOA2, NCR3LG1, NECAP1, NFX1, NHLRC2, NKRF, NPAT, NR3C1, NSD1, NUDT12, NUDT4, NUFIP2, OSBP, OSBPL8, OTULIN, PAN3, PATL1, PCF11, PCGF5, PCM1, PDHX, PDIA3, PDPR, PDS5B, PEX1, PHC3, PHF10, PHF3, PHLPP2, PHTF1, PIAS1, PIAS2, PIK3C3, PIP5K1A, PJA2, PKD2, PKN2, PLAG1, PLEKHB2, PLEKHH2, PLEKHM3, POU2F1, PPP1R3D, PPP4R4, PRDM2, PRKAB2, PRKD3, PRLR, PRRC2C, PTAR1, PTPN4, PYGO1, R3HCC1L, RAB30, RAB33B, RAB3GAP1, RAD17, RAD21, RAD54L2, RAPH1, RB1CC1, RBAK, RBM48, RBPJ, RBSN, RC3H1, RC3H2, RCBTB1, REL, RELL1, RFX7, RICTOR, RIMOC1, RLF, RLIM, RNF111, RNF145, RNF168, RNF169, RNF38, RNF41, ROCK1, RPRD1B, RPRD2, RPS6KB1, RRM2B, RSBN1, RSPRY1, RYBP, SAMD8, SAP130, SBNO1, SCARB2, SECISBP2L, SENP5, SENP6, SEPSECS, SETD2, SETD5, SETDB1, SFXN1, SHOC2, SIN3A, SIRT1, SIX4, SKP2, SLC11A2, SLC30A7, SLC39A9, SMAD4, SMAD5, SMCR8, SMG1, SMIM13, SNAPC1, SNIP1, SNRNP48, SNX13, SOCS4, SOCS7, SORT1, SOS2, SP4, SPAG9, SPAST, SPIN1, SPIRE1, SPOPL, SRPK2, SSH1, SSH2, STAG2, STARD4, STK4, STOX2, STRN3, STX2, SUCO, TAB3, TANC2, TBC1D14, TBC1D9, TBCEL, TCP11L1, TCTN2, TET2, THRAP3, TIRAP, TMCC1, TMEM170B, TMEM65, TMF1, TNKS, TNKS2, TNPO1, TNRC6A, TRAPPC10, TRIM13, TRIM33, TRIP12, TRMT11, TSLIG2, TSTD2, TTBK2, TUBGCP3, TUBGCP5, TUG1, TVP23B, UBE2W, UBR3, UBXN7, UFL1, UHMK1, USP37, USPL1, VCPIP1, WDR35, WDR47, WNK1, XIAP, XPNPEP3, XRN1, YLPM1, YPEL2, YTHDC2, ZBTB14, ZBTB20, ZBTB21, ZBTB33, ZBTB34, ZBTB37, ZBTB39, ZBTB43, ZBTB5, ZBTB6, ZCCHC2, ZDBF2, ZDHHC17, ZFP1, ZFP30, ZHX1, ZKSCAN4, ZKSCAN8, ZMYM2, ZMYND11, ZNF107, ZNF12, ZNF136, ZNF141, ZNF148, ZNF160, ZNF17, ZNF200, ZNF211, ZNF224, ZNF227, ZNF230, ZNF24, ZNF254, ZNF264, ZNF275, ZNF292, ZNF318, ZNF354C, ZNF419, ZNF426, ZNF43, ZNF430, ZNF431, ZNF436, ZNF44, ZNF440, ZNF451, ZNF484, ZNF507, ZNF510, ZNF528, ZNF543, ZNF548, ZNF549, ZNF550, ZNF555, ZNF557, ZNF567, ZNF587, ZNF597, ZNF606, ZNF608, ZNF615, ZNF624, ZNF654, ZNF682, ZNF708, ZNF714, ZNF721, ZNF736, ZNF774, ZNF791, ZNF8, ZNF808, ZNF850, ZSCAN29, ZSCAN9, ZYG11B

Column: mmc10.xlsx-26_darkorange_Cluster_Genes-ensembl_gene_id
Caption: Table S9. Down_Neg WGCNA Clusters Functional Annotation, related to Figure 4A
Genes (47): AGA, ARL6IP5, BCAS3, BTD, CFAP418, CKAP2, COQ6, CPQ, DYNC2LI1, ENPP5, FAM8A1, FUCA1, GALC, GM2A, GSTA4, HEXA, HEXB, IFT70B, ITFG1, KIZ, LMBRD1, LRRC23, MCOLN3, MFSD11, MTA3, NDRG3, NDUFS1, NUBPL, PCCB, PCMTD2, PCYOX1, PDCD4, PIGB, PLA2G12A, PRCP, RABGAP1L, RDH11, RGN, SCP2, SH3BGRL, SLC25A14, SLC46A3, TMED4, TMT1A, TRIQK, TSPAN31, YBEY

Column: mmc10.xlsx-26_darkorange_Cluster_Genes-hgnc_symbol
Caption: Table S9. Down_Neg WGCNA Clusters Functional Annotation, related to Figure 4A
Genes (46): AGA, ARL6IP5, BCAS3, BTD, CFAP418, CKAP2, COQ6, CPQ, DYNC2LI1, ENPP5, FAM8A1, FUCA1, GALC, GM2A, GSTA4, HEXA, HEXB, ITFG1, KIZ, LMBRD1, LRRC23, MCOLN3, MFSD11, MTA3, NDRG3, NDUFS1, NUBPL, PCCB, PCMTD2, PCYOX1, PDCD4, PIGB, PLA2G12A, PRCP, RABGAP1L, RDH11, RGN, SCP2, SH3BGRL, SLC25A14, SLC46A3, TMED4, TMT1A, TRIQK, TSPAN31, YBEY

Column: mmc10.xlsx-35_sienna3_Cluster_Genes-ensembl_gene_id; mmc10.xlsx-35_sienna3_Cluster_Genes-hgnc_symbol
Caption: Table S9. Down_Neg WGCNA Clusters Functional Annotation, related to Figure 4A
Genes (30): AASDHPPT, AP5M1, ARL14EP, ATL2, BBS10, C5orf24, CCDC126, CMTR2, CPSF2, CUL5, FERRY3, GPR180, KRCC1, LAMTOR3, MANEA, MED21, MED7, PM20D2, PPIP5K2, RBM18, RHOT1, RMI1, RPRD1A, SIKE1, SLC25A40, STAM2, TDP2, TMEM50B, TMEM68, TTC33

Column: mmc10.xlsx-25_orange_Cluster_Genes-ensembl_gene_id; mmc10.xlsx-25_orange_Cluster_Genes-hgnc_symbol
Caption: Table S9. Down_Neg WGCNA Clusters Functional Annotation, related to Figure 4A
Genes (48): ACYP2, AMZ2, ATRAID, BMI1, CAMLG, CDC37L1, CEP15, CFAP20, CFAP36, COPS4, DGUOK, GABARAPL2, HMGN2, HSPA13, IFT25, ISCU, LIN52, LTAP1, LYSMD2, METTL23, MORN2, MPC2, MRPL40, MZT1, NDUFAF6, NDUFB8, NDUFC2, NENF, NFU1, NTAQ1, ORMDL1, OSTM1, PCMT1, PKIB, POLR2C, PRKAG2, RNF2, SLC25A17, SLC25A33, SLC35B1, TBPL1, TCEAL1, TEX30, TMEM38B, TMEM59, ZBED11, ZCRB1, ZNF583

Column: mmc10.xlsx-36_skyblue3_Cluster_Genes-ensembl_gene_id; mmc10.xlsx-36_skyblue3_Cluster_Genes-hgnc_symbol
Caption: Table S9. Down_Neg WGCNA Clusters Functional Annotation, related to Figure 4A
Genes (26): AXL, CLMP, CRISPLD2, CTSC, FGF2, GFPT2, HGF, IL11, IL24, IL33R, INHBA, LIF, LTBP1, MMP1, MMP10, MMP3, NR4A3, NT5E, PDGFRA, PID1, PTGS2, SLIT2, SPON1, STC1, THBS2, VCAN

Column: mmc10.xlsx-32_violet_Cluster_Genes-ensembl_gene_id
Caption: Table S9. Down_Neg WGCNA Clusters Functional Annotation, related to Figure 4A
Genes (37): ADH5, ANAPC15, ANP32A, AP2M1, B2M, BCAP31, BFAR, BIN3, CEP20, CSNK2B, CSTF1, DCTN6, DIABLO, DPCD, GABARAP, GLOD4, HBP1, IDH3A, KRABD4, MRPS18B, OTUB1, PGAM1, PNRC2, PRPF31, PSMA6, RBM8A, RPL17, RPL23A, SMIM7, SNX12, SRSF9, TAF9, TASP1, TOMM5, UBB, UQCRC2, ZNHIT3

Column: mmc10.xlsx-32_violet_Cluster_Genes-hgnc_symbol
Caption: Table S9. Down_Neg WGCNA Clusters Functional Annotation, related to Figure 4A
Genes (37): ADH5, AK6, ANAPC15, ANP32A, AP2M1, B2M, BCAP31, BFAR, BIN3, CEP20, CSNK2B, CSTF1, DCTN6, DIABLO, DPCD, GABARAP, GLOD4, HBP1, IDH3A, KRABD4, MRPS18B, OTUB1, PGAM1, PNRC2, PRPF31, PSMA6, RBM8A, RPL17, RPL23A, SMIM7, SNX12, SRSF9, TASP1, TOMM5, UBB, UQCRC2, ZNHIT3

Column: mmc10.xlsx-7_black_Cluster_Genes-ensembl_gene_id
Caption: Table S9. Down_Neg WGCNA Clusters Functional Annotation, related to Figure 4A
Genes (540): ABHD13, ABHD17B, ACBD3, ACP3, ACTR2, ACVR1B, ADO, AEBP2, AFTPH, AGGF1, AGPAT5, AKIRIN1, AKIRIN2, AMPD3, ANAPC13, ANKRA2, ANKRD13C, ANKRD42, ANP32E, ANXA7, AP1AR, AP3B1, AP3S2, API5, APP, ARCN1, ARF3, ARHGAP12, ARHGAP24, ARL1, ARL5A, ARL8B, ARPP19, ARSB, ASB7, ASB8, ATAD1, ATE1, ATF6, ATG13, ATG14, ATMIN, ATOSA, ATP6V0A2, ATP6V1E1, AZI2, AZIN1, BAG3, BCL2L11, BHLHE41, BLCAP, BLOC1S6, BLTP3B, BPNT2, BRAP, BRD7, BTBD1, BTG3, C10orf88, C1GALT1, C21orf91, C2orf15, C2orf69, C9orf72, CASP3, CBFB, CCDC122, CCDC28A, CCNI, CCNK, CCNY, CD83, CDC14A, CDC14B, CDC27, CDC50A, CDK8, CDKN2AIP, CEBPG, CEBPZOS, CEP76, CEP85L, CFAP263, CFAP97, CHEK1, CHMP3, CHST10, CIART, CIRBP, CIRSR, CMAS, CMPK2, CNOT7, COPZ1, COQ7, COX11, CPT2, CRCP, CSDE1, CSNK1A1, CTSK, CTSL, CUL2, CUL3, CYLD, DBR1, DCAF16, DCUN1D2, DDIT3, DDX1, DDX20, DDX24, DDX6, DEGS1, DENND6A, DGKE, DHX29, DHX35, DHX40, DNAJB5, DNAJC3, DNAJC7, DNAL1, DORIP1, DPP8, DYNLT3, E2F6, EAF1, EDA, EID1, EIF1AD, EIF1B, EIF2AK2, EIF2AK4, EIF4B, EIF4E, EIF4E3, EIF5A2, EPC2, EPM2A, ERLEC1, ERP44, EXOSC6, FAM177A1, FAM199X, FAM53C, FAM76A, FBXL3, FBXO21, FBXO32, FBXO33, FBXO36, FBXO45, FBXO7, FBXW11, FEM1B, FGFR1OP2, FHIP2A, FKBP5, FOXJ3, FRS2, FUBP3, FYTTD1, GGNBP2, GLB1L, GMPS, GNA13, GNE, GOLGA5, GPBP1, GRPEL2, GTF2H3, GTF2IRD2, GTF2IRD2B, GTF3C4, GTPBP10, GYG1, HAPSTR1, HAUS6, HBS1L, HDAC3, HDAC8, HDIP1, HERPUD2, HLF, HNRNPA1L2, HNRNPH2, HNRNPLL, HNRNPUL2, HPRT1, HS2ST1, HSD17B12, HSP90B1, HSPA4, HSPA5, IER3IP1, IFT74, IK, IL13RA1, IL13RA2, IMPA1, IMPACT, ING3, IPPK, IRS2, IST1, ITCH, ITM2B, JADE1, KANSL2, KAT7, KBTBD8, KCNK1, KCTD10, KCTD20, KCTD3, KDM3A, KIAA1586, KICS2, KIF2A, KIF3B, KLHL15, LARP1B, LETMD1, LIN54, LPCAT3, LRFN5, LRRC1, LSM14A, LZTFL1, MAGT1, MAN1A2, MAP4K3, MAPK1IP1L, MAPRE1, MASTL, MBNL1, MBTPS2, MCPH1, MEAF6, MED4, MED6, MFSD6, MID2, MIER1, MMGT1, MORF4L1, MORF4L2, MPPE1, MRFAP1, MTMR10, MTMR2, MTMR6, MTPAP, MTPN, MYLIP, N4BP2, N4BP2L1, NAA30, NAF1, NANP, NAV3, NCK1, NCKAP1, NDUFA5, NKAP, NR1D2, NSRP1, NUCKS1, NUDT19, NUDT21, NUS1, OARD1, OAT, OCIAD1, OPA1, OPTN, OSCP1, OSGIN2, OTUD7B, PAIP2, PALB2, PALS2, PAQR3, PARN, PARP6, PARP8, PCDHB14, PCDHB16, PDE12, PDIK1L, PDK1, PDZD8, PELI1, PELO, PERP, PEX19, PGGT1B, PGRMC1, PHACTR2, PIGA, PIP4K2C, PITHD1, PITPNA, PKP2, PLEKHA3, PLEKHF2, PNPLA8, POLR1F, POLR2B, POLR2M, PPIG, PPM1A, PPM1B, PPP2CA, PPP2CB, PPP2R5C, PPP3CA, PPP3R1, PRDM4, PRDM5, PRNP, PRSS23, PTGR3, PTPN11, PTPRA, PURB, QRSL1, QTMAN, RAB11A, RAB11FIP2, RAB12, RAB14, RAB21, RAB22A, RAB27A, RAB2A, RAB5A, RAD1, RANBP9, RASGEF1B, RBM11, RBM27, RBM4, RBM43, RDH14, RFFL, RFWD3, RFXAP, RHOBTB1, RHOQ, RIOK2, RIPK1, RMND5A, RNF103, RNF11, RNF185, RNF6, RNMT, RORA, RORC, RPP14, RPS6KA3, RRAGC, RRM1, RRN3, RTCB, RWDD2A, SAR1A, SAR1B, SARAF, SC5D, SCAF4, SDE2, SEC11C, SEC22C, SEC63, SERINC1, SERPINE2, SESTD1, SETD3, SFMBT1, SFT2D2, SGCE, SGK3, SGMS2, SH3BGRL2, SIAH1, SLBP, SLC25A32, SLC25A36, SLC25A38, SLC25A46, SLC30A1, SLC30A9, SLC39A7, SLC4A1AP, SLC6A6, SLTM, SLU7, SMAP1, SMC3, SMN1, SMPDL3A, SMU1, SNAP29, SNW1, SNX18, SNX2, SNX30, SOCS5, SOCS6, SPRTN, SPRYD7, SREK1IP1, SRRD, SS18, ST13, ST7, STAT3, STEEP1, STIL, STX12, STX3, TAB2, TADA1, TAF15, TAF7, TAF9B, TATDN2, TATDN3, TBC1D20, TBL1XR1, TCAF2, TCEA1, TFDP2, TFRC, TGOLN2, THAP5, THUMPD3, TIGD1, TIPIN, TLK1, TLK2, TMED10, TMED6, TMED7, TMEM117, TMEM167A, TMEM167B, TMEM185A, TMEM192, TMEM209, TMOD1, TOR1AIP1, TOX, TOX4, TP53INP2, TRAFD1, TRUB1, TSNAX, TTC13, TTC39C, TXNL4B, UBC, UBE2K, UBE2Q1, UBL3, UBQLN1, UBR7, UNC119B, URI1, USP1, USP12, USP13, USP38, USP39, USP42, UTP23, VAMP3, VCF1, VPS33B, VPS39, WAC, WASF3, WASL, WBP11, WBP4, WDFY1, WDR20, WDR26, WDR33, WDR82, XPO4, XPR1, YRDC, YTHDC1, YY1, YY1AP1, ZBED3, ZBTB10, ZBTB24, ZC3H12C, ZC3H14, ZC3H7A, ZDHHC20, ZFP37, ZFR, ZIK1, ZKSCAN2, ZNF134, ZNF140, ZNF18, ZNF226, ZNF263, ZNF287, ZNF3, ZNF317, ZNF346, ZNF350, ZNF367, ZNF398, ZNF416, ZNF483, ZNF551, ZNF554, ZNF559, ZNF57, ZNF584, ZNF652, ZNF664, ZNF675, ZNF689, ZNF711, ZNF77, ZNF792, ZNF805, ZRANB1, ZSCAN12, ZXDB
